Paper: PMC6533082
Source: Rummagene, which extracts columns of genes from supplementary tables. Genes are given as human symbols even where the study used another organism, and not in the table's order.

Column: elife-43598.nxml--Gene_name
Caption: serine synthesis (e.g. PHGDH, PSAT1 and SHMT2) was higher in M-huPMCs than in P-huPMCs (**Table 2**)  Serine synthesis pathway-related gene expression in Müller cell isolated from macula and peripheral retinaPHGDHPSAT1PSPHSHMT1SHMT2
Genes (5): PHGDH PSAT1 PSPH SHMT1 SHMT2
